Paper: PMC6850447
Source: Rummagene, which extracts columns of genes from supplementary tables. Genes are given as human symbols even where the study used another organism, and not in the table's order.

Column: JDB-11-857-s001.docx-0-Loci
Caption: No significant departures from Hardy‐Weinberg equilibrium (HWE) were detected among subjects without diabetes (Table **S1**)  Table S1 Hardy‐Weinberg equilibrium testTable S2. Characteristics of 50 established single nucleotide polymorphisms for diabetes  Click here for additional data file
Genes (51): ADAMTS9, ANK1, ANKRD55, AP3S2, ARAP1, BCAR1, BCL11A, BCL2, CDC123, CDKAL1, CILP2, FTO, GATAD2A, GCK, GCKR, GLIS3, GRB14, GRK5, HHEX, HMG20A, HMGA2, HNF1B, HNF4A, IGF2BP2, IRS1, JAZF1, KCNJ11, KCNK16, KCNQ1, KLF14, KLHL42, LAMA1, MAEA, MC4R, MTNR1B, PEPD, PROX1, PSMD6, PTPRD, RASGRP1, SCAP, SLC30A8, SPRY2, ST6GAL1, TLE1, TP53INP1, UBE2E2, VPS26A, ZFAND3, ZFAND6, ZMIZ1

Column: JDB-11-857-s001.docx-1-Loci
Genes (44): ADAMTS9, ANK1, ANKRD55, AP3S2, ARAP1, BCAR1, BCL11A, BCL2, CDC123, CDKAL1, CILP2, FTO, GATAD2A, GCK, GCKR, GLIS3, GRB14, GRK5, HHEX, HMG20A, HNF1B, IGF2BP2, IRS1, JAZF1, KCNJ11, KCNK16, KLF14, KLHL42, LAMA1, MAEA, MC4R, MTNR1B, PROX1, PSMD6, PTPRD, RASGRP1, SCAP, SLC30A8, ST6GAL1, TLE1, TP53INP1, UBE2E2, ZFAND3, ZFAND6
